Paper: PMC13213619 (part 2 of 6)
Source: Rummagene, which extracts columns of genes from supplementary tables. Genes are given as human symbols even where the study used another organism, and not in the table's order.

Column: NIHMS2161455-supplement-MMC2.xlsx-4_Human_CD8_lineage_DEGs-gene
Genes (1210): YWHAQ, SLC3A2, RAB27A, CCNI, PSMB1, TBCA, TMEM123, RHOA, ATP1B3, KDM6B, BIN2, GOLGB1, HECA, TMEM50A, TERF2IP, PCBP1, PARP1, MED10, CCSER2, CLIC1, PITPNC1, TMA7, ARL6IP1, TYMS, ISG20, RPS19, IER2, H2AZ1, SLC25A3, SYNE2, ARPC5, FOXP1, KDM2A, RPS21, CRIP1, NACA, MCL1, CD3G, CARHSP1, AHNAK, DUSP1, EDF1, ITGAL, NSA2, DDX3X, ATP5PO, DNAJA1, MRPS6, COX6A1, MT-CO3, UBE2I, EVL, LUC7L3, CD53, SMAD7, PNN, ARPC1B, TXN, DNAJB1, SLC7A5, CALR, USP36, EIF4A1, ARHGDIA, RAB21, RPL36, PDCL3, GPX4, CLEC2B, DSTN, COX7C, STK17B, KTN1, SKIL, IFI16, UXT, ROCK1, SSU72, BAZ1A, RPS3, PRELID1, SLC2A3, ATP5F1D, ZNF331, INTS6, SMC1A, IDS, DDX21, GTF3A, RNF149, PRKCH, RPS20, SPRY1, FGFR1OP2, PHF19, WBP11, NFE2L2, MTDH, LCP1, SNRPD2, ATP5MK, NEU1, NUCB2, HSPA8, TOMM20, GABARAPL1, PNISR, RPS24, HNRNPDL, UBE2A, ATM, CHD2, OSBPL8, KLF3, SSBP1, ATP5MC3, NSMCE3, PSMD7, EIF5, CCL4, SUMO2, TOMM5, ZBTB1, TLE4, OSTF1, ARGLU1, DDX17, TAX1BP1, DDX5, KMT2A, MRFAP1, KRTCAP2, BBLN, NAMPT, POLR2G, NEDD8, WNK1, NR3C1, ITM2A, SF3B2, EMB, H1-3, CKS1B, TPM3, TIGIT, PAFAH1B1, TNFRSF1B, SNRPF, EML4, DNAJB6, CD44, GTF2B, HNRNPH3, PHF20, PIP4K2A, KMT2E, IL32, PPP2R5C, GLIPR1, CD47, PLAAT4, SRSF2, FTL, BCAS2, BTN3A2, UQCRB, TOP2A, METTL9, IFRD1, CNOT2, RBM25, RPL8, MT-CO1, PSMD13, GABARAPL2, PA2G4, MAT2A, SRGN, COTL1, CSNK2B, COX14, DDX18, RPL34, VDAC1, COX7A2L, GNAI2, NDUFA6, HIGD2A, AKIRIN1, UBL5, H3-3B, EIF1AX, COXFA4, DDT, EZR, SF3B6, ST13, CHORDC1, SDCBP, TSPO, IFT25, DUT, ATP5MC2, SERP1, PSMA7, SERPINB9, CDC37, LSM4, BZW1, GCHFR, EMP3, YBX1, CD7, ITGB2, SELENOH, CSDE1, PRDX6, OXNAD1, ACTR2, DNAJC8, CRYBG1, PSMB6, FUS, RPL10A, SAP18, LSM2, MT-ATP8, PIK3IP1, ATP5MF, RUNX3, PRDM2, VDAC2, FTH1, IKZF1, TRAPPC1, RPL30, NOP53, ISCU, S100A4, CD8A, CD81, WSB1, CHD4, FNBP4, FKBP8, JMJD1C, HLA-DQA1, MIER1, HMGB2, RPS15A, RANBP2, XCL1, HERPUD2, TAPBP, KLRG1, NDUFB8, AP2S1, CLK1, NDUFB2, CCND3, EIF4A2, METRNL, ARID5B, MYL12B, LRRFIP1, NKG7, TMEM59, ZFP36L1, MT-ND2, ARPC5L, PAXX, MRPL51, PSMA5, RAP1B, NOP58, ARF6, IL7R, KRT10, HNRNPF, OAZ1, PNRC1, RNF125, TAF1D, HOPX, SERTAD1, TCEA1, XCL2, TOMM6, ATP6V1G1, MZT2A, RNPS1, GSTP1, CYRIB, PFKFB3, FAU, GNG2, ARHGAP9, ATP5PF, TPI1, CNBP, ARLN, NSD3, CIAO2B, IK, EIF3G, CEMIP2, H2AX, CAMLG, SNU13, WDR1, WDR83OS, RSRC2, RPL36AL, RPS27A, RPL18A, FCGR3A, ID2, EIF4G2, PRMT2, GAPDH, ATP5F1B, RIPOR2, GPR65, DHRS7, LYST, CCL5, ANXA1, ATF4, RAB8B, PSIP1, ICAM3, TUBA4A, CSNK1A1, AREG, ANKRD12, JMY, NPM1, SRSF11, FXYD5, CHCHD2, ZFAND5, CREM, IRF7, RPL29, RPL13, KANSL1, HNRNPA2B1, GRB2, PABPC1, LSM3, PRDX5, KAT6A, RPS4X, REL, THRAP3, PPIA, ARHGEF1, CAST, RPL5, TRMT112, NUSAP1, CLTA, PTTG1, COX6C, EIF3H, CSNK1D, MT-CO2, NDUFB10, PSMD8, RPLP1, PSMA2, NCOR1, PLP2, PTMA, UBE2L6, DDX6, ACTG1, NDUFB11, ANXA5, TBC1D10C, KLRB1, PPP1R15A, ITGAE, PTGES3, PSMB8, RPL10, PSMA1, SYAP1, RPS16, EEF1B2, COX5B, ATRX, YWHAH, GABARAP, NFKBIA, CEBPB, CPNE1, TXNIP, PRP4K, CSTB, YBX3, VAPA, ZFP36L2, SCGB2A2, NDUFA11, HLA-DPA1, LGALS3, RPL12, SAMSN1, XBP1, SNRPE, MACROH2A1, SUMO1, CELF2, GNLY, NAP1L4, TMEM258, ATP5IF1, NDUFS8, RBM39, COPS9, CLDND1, AOAH, EIF2AK2, RPS27, PPDPF, JUND, SRP14, RTF1, CORO1A, HNRNPR, MCM3, KPNA2, FNBP1, YME1L1, MT-ATP6, RASGEF1B, ETS1, COMMD6, PPIG, BTG1, NDUFB7, RNASEK, GLS, HSPA1B, TAGAP, HNRNPH1, HLA-A, UBE2L3, RPL39, IQGAP1, PBXIP1, RPL19, TCP1, KLRK1, ARPC2, RPL14, CD2, NDUFA1, LDHB, LAMTOR4, BUD31, DNMT1, BTF3, NAP1L1, DIAPH1, RPL9, HNRNPD, SUB1, SRP9, BICDL1, RPS17, H3-3A, HNRNPK, GUK1, RBM4, MT-ND3, RPSA, HNRNPA0, RBMX, ENY2, RCAN3, OPTN, DYNLL2, PARP8, NR4A2, APOBEC3C, APRT, PAK2, NUCKS1, JOSD1, MXD4, TRA2B, PPP1R2, NOP56, IL2RB, CENPF, NDUFC2, CCT4, PSME1, CFL1, FKBP5, RBM38, RPL27, PSMB9, AKAP9, KLF6, CD69, UBE2S, BIRC3, ADGRE5, CSNK1G2, ERN1, BTG2, SOD1, STAT3, PMAIP1, EPSTI1, KPNB1, GYPC, SPTAN1, NDUFA12, TMSB10, CD96, ARL4A, STK4, SCAND1, DNAJA2, SRSF3, YY1, TUBA1B, HLA-C, PHLDA1, CYLD, TUBA1A, MT-ND5, FKBP1A, BDP1, TNF, MT-ND4, AURKAIP1, ABRACL, CD55, RALY, SH3BGRL3, EIF1B, RTRAF, CBLB, PCM1, PAPOLA, CD8B, RPA3, GZMH, ATP5F1E, BHLHE40, COX8A, SKP1, RPL15, ATP1A1, LY6E, ETFB, HSPH1, SEPTIN7, ANKRD11, BCLAF1, TLE5, RPL17, ATP5F1C, RNF115, CALM2, ERH, ANAPC16, CREBZF, HSP90B1, RPL27A, UQCRQ, CIB1, SLA2, EEF1A1, PRPF38B, HLA-B, RPL11, EEF2, ETF1, GCC2, ANAPC11, ROMO1, CDC42SE1, LSP1, NUCLEOLIN, NR4A1, KPNA4, MACF1, H4C3, MKI67, TMBIM6, RPS7, DDX24, PDCD4, CKLF, UQCRH, RPL35, SNRPD3, KLRD1, RBM3, MRPL52, IER5, TPT1, CDV3, GZMK, DDX46, CAP1, ACAP1, EFHD2, USF2, HNRNPA1, ITM2B, AKAP13, RAC1, CCNH, MECP2, GADD45B, EIF4A3, IFI27, IFI27L2, CAPZA1, PLK3, STAT4, FYN, HSPA5, TNFAIP3, TGFB1, COPE, BANF1, SPCS1, SOCS1, PRDX1, CST7, ATP5MJ, RHOG, YWHAB, RPS15, HINT1, LAG3, HCST, GSTK1, DUSP4, SPAG9, RPL41, RPL4, LMNA, KLF13, COX7A2, UQCR10, CYCS, IL2RG, GMFG, LDLRAD4, SERBP1, RPS9, ANP32E, CAPZB, BST2, DHX9, HSPD1, ITGA4, G3BP2, TCF25, HMGN1, ARL4C, ZEB2, STUB1, S100A10, RORA, ABHD17A, FAM133B, RPL7A, FGFBP2, JTB, COX17, NDUFV2, USP15, APOBEC3G, NDUFS5, SON, NDFIP1, MSN, TNRC6B, SEPTIN6, RAD21, HNRNPM, GSTO1, ARPC3, PTP4A2, AAK1, CDKN1B, CYBA, RPS26, RPS11, SMC2, ATP5F1A, MAP3K2, PTPN7, PPP1CA, YTHDC1, CXCR4, TRIR, UPP1, LAPTM5, MYADM, ODF2L, GNAS, H1-10, EVI2B, SSR3, SSR2, HNRNPU, RPLP0, ODC1, PKM, EIF4B, POLR2A, CCDC59, ARF4, SAT1, ARAP2, GZMA, PPP4C, CENPC, SSR4, HNRNPAB, PBX4, UBE2B, NDUFB3, JUN, CYTH1, ANKRD28, NAA50, AUTS2, RPS8, ZNF207, PPP4R3A, RPS28, UBE2D2, ARHGDIB, GPSM3, CD164, SELENOW, RNASEH2C, FKBP11, VPS29, PDIA3, RWDD1, HSP90AB1, TYMP, DYNLT1, HNRNPA3, SNRPB, RBM8A, LBH, SKA2, PCBP2, PSMC3, DDIT4, B2M, MPHOSPH8, SYF2, DHX36, CTSD, PSMB2, RPL36A, TIPARP, PRNP, ATP5ME, S100A6, UBB, SARAF, RSL1D1, C12orf75, WIPF1, NIBAN1, CALM1, CLIC3, CDC42, CKS2, SAMD3, EPC1, RPS29, ELF1, RPL37, SIVA1, C12orf57, ILF3, FABP5, VMP1, GNG5, AMD1, TMF1, FOSB, CD52, HNRNPUL1, SMC3, RSRP1, PARK7, ATP6V0E1, RBX1, RPS27L, VIM, ORAI1, RNF213, PLCG2, IQGAP2, TYROBP, ISCA1, SRRM2, TUFM, NDUFS6, YWHAZ, MORF4L2, COX5A, NOP10, PSMA4, RPS13, UBE2D3, RPL18, BRD1, ATP2B1, MARCKSL1, CACYBP, EIF3J, SLFN5, CTSW, ARHGEF7, N4BP2L2, PDE4B, TAF7, SEC62, BOD1L1, FOSL2, HMGB1, EIF3K, XRCC5, NAA38, PCLAF, SF1, CEBPZ, SRSF9, SF3B5, PRDM1, NDUFA13, TOP1, SUN2, SMARCA5, MAP1LC3B, RPL23, OGT, TAGLN2, ACTN4, HSP90AA1, SCAF11, LTB, RAN, JMJD6, HNRNPC, RAC2, GADD45A, DBI, CDK17, BRD2, CD3D, CD99, MT-ND4L, RESF1, NFKB1, PIK3R1, ARL6IP5, BAX, PLAC8, PGK1, NKTR, CALM3, SLC38A1, RABAC1, CDC42SE2, RPL21, SLC25A5, RPL23A, DEK, SRSF10, DNTTIP2, PGAM1, PTPN22, STAT1, ARID5A, GZMB, IFITM2, ADGRG1, CSRNP1, CXCL13, RPL13A, ERP29, BTG3, LITAF, ACTR3, GPBP1, POLR2K, SMCHD1, BCL11B, PFDN2, SIK3, TCF7, SEC11A, CCDC85B, RAB5IF, ELOB, CLSPN, SNRPG, EIF3E, ADAR, SBDS, COX7B, CCDC167, PCNA, LSM7, CLEC2D, RPL26, RNMT, HSPE1, SYNE1, LGALS1, TMSB4X, UBXN4, COX4I1, MT-CYB, EEF1G, RBPJ, PPM1G, RGCC, HSPA9, MOB1A, SF3B1, CCND2, BPTF, MBNL1, IFNG, SRRM1, GIMAP7, PER1, H2AZ2, PPIB, HP1BP3, ITGB1, SPON2, SQSTM1, HLA-F, LCK, LDHA, IVNS1ABP, JAML, POLR2L, CD48, PRF1, PPP1CB, YPEL5, RPL38, PDIA6, SLTM, ITGA1, CHMP1B, DYNLL1, EID1, RHOH, AKNA, SEC61B, ENSA, CD247, YWHAE, TPM4, C11orf58, RPS2, MX1, PRR13, BRK1, FYB1, SET, SETD2, ATP6V0C, RALGAPA1, UBC, RPL24, CD74, HMGN2, SERF2, RANBP1, IFI6, RPL35A, COX6B1, LMNB1, SFPQ, UBXN1, LSM8, EIF1, NDUFB1, UFC1, HSPA1A, MRPS21, PTMS, RPS14, DYNC1H1, PMEPA1, CCDC107, TPR, RPS3A, RPL3, SRSF7, CCNL1, RACK1, SYTL3, LSM5, ACTB, PRPF40A, FXR1, IDH2, ATF3, AGO2, IRF1, RPL32, ATP5MG, ARPC4, RGS2, PSMB3, S100A11, NDUFA3, RNF7, RGS10, SAFB2, OST4, RPL6, PAIP2, EIF5B, EIF2S2, RELB, VPS37B, SEC61G, UBALD2, RPS6, PIM3, GOLGA4, CFLAR, WAC, NONO, ZC3H15, XAF1, LIMD2, KIF5B, C9orf78, CHD1, CD37, TXNDC17, POMP, NUDT1, PRRC2C, NOL7, BLOC1S1, RPS12, RPLP2, TUBB4B, SP110, ANXA2, FAM177A1, SRSF5, ARF1, TSC22D3, IFITM1, IKZF3, PTPRC, NIPBL, HERPUD1, SMC4, CITED2, ALOX5AP, UQCR11, CD3E, RPS23, MT2A, JPT1, GIMAP4, KLRC1, HLA-DMA, CD63, EIF3A, PEBP1, CREBRF, ARIH1, RPS25, YPEL3, SMG1, SLC38A2, CTSC, SP100, POLR1D, PTGER4, TLN1, SPCS2, MYL12A, PDE4D, MZT2B, EIF3F, XRCC6, MGAT4A, UBA52, CBX3, TENT5C, FAM107B, ATF7IP, NME2, PFN1, SELENOK, SNRPD1, PFDN5, TMPO, MIF, RSL24D1, FMNL1, ENO1, VAMP2, PPP1R14B, CENPX, CYTIP, GLUL, ARL6IP4, HLA-DPB1, GPR183, HLA-DRB1, SPOCK2, LEPROTL1, NDUFAB1, RPL7, NUFIP2, CIRBP, RPS5, DUSP2, GZMM, EIF5A, JAK1, RPS10, IER5L, DOK2, RAP1A, UTRN, MATK, TRA2A, RPL22L1, RHOB, BUB3, ZFP36, HLA-DRA, RPL22, SLA, CNOT6L, FOS, NASP, SLC25A6, DRAP1, C19orf53, MT-ND1, HMGN3, STK17A, TOB1, KLF2, ATP5PD, LIME1, MYH9, NDUFB4, LYAR, MIDN, NDUFA2, MORF4L1, JUNB, PPP1R10, TUBB, MT-ND6, ISG15, GNAI3, RPL31, DAD1, RPL37A, RPS18, VAMP8, IDI1, MBP, MYL6, SEM1, WTAP, EEF1D, RPL28, TOMM7, HLA-E, ZC3HAV1, TSPYL2, RNF19A, RGS1, STMN1, GSPT1, ANP32B, SMAP2, FLNA, PSME2, ARID4B, N4BP1

Column: NIHMS2161455-supplement-MMC2.xlsx-6_Human_stroma_DEGs-gene
Genes (2434): MYL6, ZFHX3, TALDO1, RAB11A, AFF4, GAS1, AK6, MRTO4, PTGS2, TIE1, SEPTIN11, ETS1, PHIP, PSMC4, ELN, PSMA3, JAG2, WDR45B, SLIRP, MRPS21, IFI16, TUBA1C, SURF4, PKN2, DCLK1, TUBB, FRZB, RPN1, BBLN, PPP1R14A, MESD, BLVRB, SF1, BAG3, PLXDC2, PUM3, RPS3A, APOL1, SMIM3, RNF146, TNFAIP2, WDR1, IFI27L2, NSRP1, CCT3, ESAM, IFI27, LRRFIP1, MPZL1, AFAP1L1, EIF4G1, PLEKHM2, ARPC3, NR2F1, EIF3L, TSC22D3, CRABP2, CNN2, OPTN, RTRAF, ANKRD11, SNRNP27, SARAF, ARFGAP3, GPATCH2L, OSTC, CYSTM1, ATP5F1A, RPLP1, IVNS1ABP, PAFAH1B1, WIPI1, ADAM17, AZI2, FAM3C, HSP90B1, SNU13, NDUFAF3, ROMO1, TRAPPC1, TSPAN14, HERPUD1, CTHRC1, RPS24, GPNMB, CDC42BPA, SDHD, SLC25A3, ARPC1B, MT-ATP8, DAZAP1, DUSP5, RPLP2, PSMD12, WWTR1, FABP5, SPCS2, EMP2, EIF4EBP1, NDUFB3, CDC37, ITM2B, EIF6, CD44, ID2, ENTPD1, RPL5, UBXN4, RPL37, ZNF267, BMP1, SRPX, COL1A2, AKR1C2, FABP4, STX4, PRDX4, MYL9, DAZAP2, KLF9, SLC1A5, CDC42, CALM1, RNF181, TSPAN2, GABARAP, CHTOP, PTMA, PSMC6, CTTN, TUBB6, LRPAP1, DTWD1, DDIT4, DUSP23, LRRFIP2, VASP, LPAR6, SAV1, TGFBI, TMEM176B, RBM17, VEGFA, RPS15A, MECOM, SERF2, LAMC1, YBX3, FKBP1A, DDX17, CD34, CYP1A1, UFM1, SCARB2, BLOC1S1, GPBP1, PKM, ARSG, SESN3, PARP14, PIGT, GPX8, ARPC2, UXT, ISCU, COMT, RPS20, NFKBIZ, EIF1B, SON, ILF2, EIF4G2, CDYL, ENSA, LACTB, FDPS, TAX1BP3, APOD, RBMS1, SPRY2, BNIP3, CRISPLD2, PPP2R2A, GBP2, TJP1, MAP1LC3B, PPP1R14B, CLU, RPL23A, DYNLL1, IL6, FBLN1, SOCS3, PGM3, LGALS3BP, NEGR1, EMC7, C2, SLTM, USP34, SNRPN, FIBIN, TNRC6B, EIF4A2, TNIP1, CAST, SPEN, CALR, NDUFA1, COX14, HEBP1, PLAU, MTDH, SRP9, RANBP1, LEPROT, NDUFA6, RALGAPA2, SERINC1, EGLN1, INHBA, ARL4C, PLP2, COPZ2, MCTP1, SOX17, TSPO, TENT5A, MOB4, TANK, ARF5, BRD4, ICAM1, LTC4S, RPL34, RPS12, SERPINH1, GADD45GIP1, CX3CL1, RSRP1, KDM7A, GAS7, BACE2, PDGFRB, UBE2Z, ZNHIT1, DSE, FAM241A, LSM7, COA4, HEXA, GSPT1, ZEB1, MFGE8, AGTR1, ENO1, MAPKAPK2, BCAS2, ARL6IP4, MAPRE1, SOCS2, MITF, HEY1, UBE2V1, SERINC3, LPCAT2, ANKRD12, CHURC1, FKBP11, RPS25, PPP1R12B, LTBP4, RBMS3, LAMB2, KIDINS220, RFK, TUT4, CAMK2D, CPQ, ACTN4, MYCT1, NDUFB4, TMEM165, TBCA, LAMA4, CHMP4B, CRYBG3, PDGFD, ATP5MJ, EIF2S1, CAVIN1, CD55, SRSF10, SERP1, PTPRA, VPS29, ARHGEF2, GUCY1A1, A4GALT, HCFC1R1, SEMA3G, UBE2M, EIF3M, TIMM8B, TMEM119, THY1, PABPN1, RERGL, BBX, UBL3, GNG11, MT-CO1, RNF149, COX4I1, CCNL1, COL6A1, COL10A1, WSB1, FST, MED10, RND3, KMT2E, TCEAL9, PPP1CB, LRP1, OS9, MT-ND4, STX12, CCT8, TMCO1, CCT7, SLC25A36, PTPRB, PAM, RAB8B, CIB1, JMJD1C, ZBTB20, ARL1, NECTIN2, ERP29, LIMA1, TAMALIN, ZNF24, LRP10, NID1, IL1R1, IMPDH2, TMED10, HSPA4, C1QTNF1, PIK3C2A, HDLBP, TMED9, CYP1B1, RPN2, SEPTIN2, PLEKHA5, ATP6AP2, CHL1, ARL2, TLE4, PPTC7, SLC3A2, HIPK2, RAB31, IGFBP4, MGAT4B, GNL1, CEBPB, GADD45A, RAD21, FGL2, SEC62, VDAC2, PLXND1, SNTB2, FRMD6, RNASE4, RBM3, SOD3, ELOB, ARID5A, CKAP4, SMIM26, LRRC59, PLS3, RUNX2, CLEC14A, ATP5MC3, ATP5PF, KCTD12, CLTB, CANX, GSTK1, CAPNS1, MXD4, VASN, MX1, GAS6, MMP10, H2AZ2, SLK, RACK1, TFAM, PAWR, CYYR1, SYNCRIP, UBE2R2, JADE1, PHF14, DPP7, GGT5, NRBP1, CLDN5, EIF4B, SNX3, ATP5MF, TRIOBP, RNMT, RB1CC1, NUCLEOLIN, GHR, KTN1, SPSB1, RHOA, GSTO1, FOXO1, CHMP2B, NMB, POLR2L, PGAM1, TCF4, SLC39A14, FKBP2, PPM1G, KLF10, VGLL3, RAMP2, IL6ST, PDLIM5, ATP6V1F, TNFAIP8, GADD45B, SPHK1, MMP11, ATP5MK, IER5L, HSPB1, CD36, ZFAND2A, CTSH, GAPDH, SNCG, LMO4, LGALS3, HNRNPF, YPEL2, SELENOM, MAGED2, DGUOK, NSD3, PMP22, RASA2, BCAP29, ARRDC3, SEC23A, UQCC2, ITPRIP, BNIP3L, MAP4, MT-ND4L, NIFK, CLEC11A, IER3, GNAI3, CILP, RHOQ, MIA3, CREM, SBDS, TPM1, MYOF, DDT, PNISR, PCMTD1, ZC3H13, HLA-F, PIK3R1, NCKAP1, RTN3, TUBA1A, NOP10, AP2S1, PRSS23, IFT57, LUC7L, OCIAD1, MDH2, MED13L, MRPL18, FKBP5, TXNDC5, UBE2D2, RCN3, CIRBP, CDC5L, OLFML1, ZC3H15, TCF7L2, PPIG, PCYOX1, NHERF2, FBLN5, DAB2, MAST4, EIF5, SELENOP, UGP2, YME1L1, DCTN2, ARL15, RPL37A, GFPT2, NEXN, GTF2I, SHANK3, SERPINF1, AKAP12, MAP4K5, NEDD9, YTHDC1, SMG1, P4HA2, C1QBP, PELO, TUFM, IMP4, GNAQ, F3, DBI, SGCB, NDUFA12, PGLS, KANK2, SPTAN1, HNRNPA3, TUBB4B, MRC2, DDX3X, CCT5, STAT3, SHC1, CA4, ITIH5, EIF3G, S100A13, ANK2, ESD, XRN2, NASP, FBXW5, MRPS18C, SH3BGRL3, RPL18, PSMA2, PARK7, ZNF106, MARCKS, RPS18, IGF1, ROBO4, MXRA8, RPS7, RPS17, SRSF11, GCLM, CAV1, PPIL4, CMIP, ARID1B, AKAP9, CMSS1, MMP14, PTPN1, TOP1, RBBP6, EEF2, POLR1D, MCFD2, CCN1, MT-ND3, PDIA6, ARHGDIA, VCP, GOLM2, SSR4, MSN, IL32, LIF, TXN, MORF4L1, MED28, PALLD, FNDC3B, ACTR2, STMP1, FOS, MTCH1, NINJ1, NTRK2, ZFP36L2, BTG1, PSMA1, UBE2J1, OAZ1, CNIH4, SPON2, CSNK1A1, CYBRD1, TRAPPC4, TKT, SLC43A3, SIVA1, IL13RA1, TMEM208, PRPF40A, FAM107A, GCC2, CNN3, TRIM22, COXFA4L2, AHNAK, RSRC2, NDUFA13, UBXN1, DBNDD2, RBIS, F2R, SUMO2, RPL28, SEC22B, PIM3, PRDX1, NQO1, SAMD4B, CSNK1E, PLA2G4C, TMEM14C, COQ10B, FKBP9, MGP, DNAJC15, NFIX, NEDD8, ZFP36L1, LMCD1, TNS2, ROCK1, FMNL2, ARPP19, ZBTB16, TDO2, BHLHE40, FOSB, EIF4A1, CREBZF, BTF3, CTTNBP2NL, ANTXR2, LMAN1, BMPR2, ITGA6, TMEM59, HNRNPAB, RPS5, NFKB1, FTH1, ASPN, EFHD1, IFIT3, MIF, HNRNPM, CALCRL, REEP5, OSBPL1A, ABL1, FGFR1, S100A16, XAF1, LMAN2, RBM7, SPCS3, RTN4, SULF1, ATP1B3, PLEKHB2, HTRA3, BHLHE41, NFE2L1, PDLIM1, RBPMS, CXCL2, GPIHBP1, SDF2L1, PKIG, COL6A3, HLA-DPB1, GOLGA2, VEGFD, PRRX1, DNAJB1, TMEM255B, OAZ2, SAMHD1, PCBP1, RPL35A, LSP1, SNRPD1, SF3B6, NUCB1, CYB5A, PKD2, MCAM, USP47, PDLIM7, SFRP4, IQGAP1, SDHB, GRN, MACROH2A1, GRPEL1, ITGB5, RAB2A, FKBP8, MT1E, IRF1, RASSF1, RPS8, RORA, CHMP2A, PPP3CA, EWSR1, GJA5, SMAD1, TRIP11, PRPF38B, NDUFS5, NDUFS2, APPL1, RALA, DHRS3, PRRC2C, NANS, HMGN1, PURA, SSBP2, KLF2, EPB41L2, RBM39, SOD2, CYB5R3, IFI6, COX7A2L, PLAC9, ECE1, RPS10, CTSZ, ANO6, FAM177A1, OLFML2B, ECSCR, PTGDS, PDLIM4, SPCS1, JAM2, RPS26, TPT1, SMARCB1, TMEM158, SMDT1, FADS3, CCN2, KDELR1, AXL, EGFR, MLF2, COX7A2, TSC22D2, FLOT1, PLSCR1, CRTAP, TMEM230, ATOX1, MGST3, TIMP1, HP1BP3, NUDT4, SLC39A7, PLEKHO1, CFH, SLC39A1, SNRPA1, MTUS1, MRPL14, OGA, VIM, COPS2, COX7B, IGFBP2, NFKB2, HMGB1, COPB2, ASH1L, FXYD1, CISD1, NDUFB5, PHPT1, RHOB, SSBP1, ADH1B, LAMTOR5, LEPR, MRPL51, TOMM20, COPS9, GLRX3, GTF2A2, NOVA1, ATP5PD, HMGA1, EID1, ZNF638, ATRAID, CRYAB, RRAS, SNW1, CLTC, RAN, RPF2, COL5A2, RELA, SLC25A37, AHSA1, TMBIM6, RPS27L, SSR2, MRPS6, PAPOLA, SYNPO, COL14A1, SNRPD3, SCP2, PTPRM, VCL, ARGLU1, PSMB9, EIF3J, BAX, RAMP3, GPC3, MYC, UACA, PLK3, LHFPL2, TMEM259, ADAMTS5, SELENOK, PPARG, NDN, PCMT1, FKBP4, RBMX, MYDGF, THBS2, CPXM1, NUFIP2, NDUFB8, G3BP1, COX6B1, THBD, ASAP1, ADGRL4, CD93, RCN1, ZNF704, LITAF, SYNE2, ADCY4, UBE2N, RPS27, MYCBP2, PECAM1, ISG20, TOMM7, NPC2, PCSK5, PER3, DDX39B, CD82, ENG, TARS1, EIF1AX, H3-3A, CCDC59, KMT2A, PCM1, UTRN, RPS3, MYH9, MT-CO2, SSTR2, UBE2D3, PPP1CA, UBE2L6, RRBP1, RPL6, SNX6, ALKBH7, ISG15, CXCL3, COL4A1, VPS28, ATP5PO, ARL6IP1, KDELR2, PNRC1, SLC44A1, NR2F2, HLA-A, ACKR1, PDXK, TUBA1B, FGF7, CLDND1, RPL14, BTNL9, ASXL1, EPHA4, MID1IP1, RPL11, TNIP2, HSD17B12, SGK1, DEGS1, UBA2, CAVIN3, NOP56, SVEP1, ACTR3, ACIN1, BOD1, EIF4A3, RPL36AL, NFE2L2, COPS8, ADGRA2, OGN, EIF2AK2, FUS, BCL6B, CEMIP2, GRINA, ARPC1A, SSB, PMAIP1, ATP13A3, MMP2, ADAMTS2, SH3GLB1, APOLD1, SYF2, SRSF7, MUSTN1, FHL1, NAMPT, PSMG2, TGM2, REXO2, BOC, CXCL14, CDK2AP1, VMP1, ELK3, PTP4A2, COL5A1, PHB2, BRD2, TSHZ2, DYNC1I2, ATP2B4, EPHX1, METAP2, PCDH18, ATP5F1D, ADAM15, ANXA7, EFNB2, PGRMC1, NSA2, SDHA, STRAP, EPS15, CPNE1, VEGFC, CD200, PAIP1, NES, NOTCH4, SVIL, LIFR, NFIL3, PHLDA2, HGF, XRCC6, DPT, GOLT1B, NPTN, PER2, DDR2, AHI1, SRGN, SERPINE1, PSMC1, PLBD1, CTSL, ZNF706, RNF213, HLA-DQB1, FOXP1, EMP1, NR4A1, EIF4E, PDPN, EIF5B, EIF5A, TAX1BP1, DLK1, LPP, GOLGB1, NDUFB7, PTBP1, CAPZA2, CAPN2, CAPZB, RPL36, TRIR, COX6C, PPIC, MAP2K1, HSPA1B, ADAM12, MEF2C, IFI35, PSMA5, RPS15, MAP2K2, TPM4, HSP90AA1, PSIP1, RSL1D1, PALM2AKAP2, IRF7, RPL26, COL8A1, TRIP10, GBE1, GLIPR1, NR3C1, AP2M1, ANP32B, CDH11, SMOC2, RPS2, SSU72, PSMB8, FYN, CSRP2, ARHGAP21, DHX36, AZIN1, JUN, YES1, SH3D19, CHN1, ANKRD28, LAMB1, PIM1, PSMD8, ATP6V0E1, PFN1, GLS, LUM, OLFML3, TRA2A, CCNI, MAP4K4, MFAP2, DEDD2, YPEL5, ZNF385D, LAMTOR2, MBNL2, CHD7, RDX, MYADM, CCDC47, ENY2, NOL7, ACBD3, DHRS7, TM9SF3, GIMAP4, CD46, TRAM1, SEC11A, COX5A, HLA-E, NBL1, HLA-DRB1, ANXA1, PRXL2A, GYPC, PLN, SLC19A2, PDLIM2, WAC, PPP4C, TBX3, CD302, UQCRH, RPS21, RPL35, MT2A, YPEL3, IL3RA, CCL14, POR, SF3B5, ABCC9, TERF2IP, KHDRBS1, ECM2, NACA, ERCC1, WBP2, CLTA, IFITM3, SAT1, IFI44L, MRPL32, JCAD, CLK1, HSD17B11, RPLP0, ALDH1A1, RPS6, EIF3D, PTGES, NECAP2, PHACTR2, LAPTM4A, SPRY1, NRN1, STAU1, LAMTOR1, MSANTD3, LGMN, UBE2L3, SFPQ, NAA50, GNG5, RNH1, SRSF4, CLMP, RASD1, KLF4, BRK1, TGOLN2, TOMM6, SLC38A2, CTNNB1, F2RL3, SFRP2, HLA-C, FOSL2, KRTCAP2, TAPBP, MORF4L2, JTB, MAFF, SRGAP1, SUB1, CCND1, NCOA7, CSRNP1, CALD1, WBP11, DRAP1, CHMP5, RAB7A, ENPP2, TAGLN, AMD1, PA2G4, PDCD5, RERE, A2M, CHCHD2, GPM6B, ZFHX4, SNRPF, IPO5, PABPC1, SOD1, BEX3, WDR33, RAPGEF5, TBX2, CCN5, HES1, UBTD2, PPIA, ERO1A, PHLDA1, OSBPL8, CPE, SRM, LIMS2, SAP18, KDM6B, NR1H2, EBF1, VEGFB, NRDC, RUNX1, SRSF3, OGFRL1, PRCP, COL18A1, CHMP3, CLEC2B, APOC1, SYNE1, PTPN12, UBL5, SLC25A6, WNT11, ITPR2, ZFR, ZBTB38, RPL23, DNAJB6, SULF2, TCF25, PDK4, MT-CO3, PRKAR1A, AUP1, RPL22L1, TIPARP, GLUL, HNRNPH1, DDX21, NRIP1, RBP7, SCAF11, PTTG1IP, ATP6V1C1, SPARC, RNF7, MOB1A, CLN8, PPA1, MARCKSL1, VAMP5, SPAG9, JUND, UQCRFS1, PSMD13, TBC1D1, PRELID1, NUPR1, MIER1, YWHAE, KITLG, SLFN5, SCARA5, SUSD6, SSPN, EBNA1BP2, ELF1, TLE5, GNAI2, RNF19A, TMEM167A, COL16A1, RNF115, APRT, FSTL1, AHR, LTBP3, ICAM2, NME3, IFRD1, GNL3, OCIAD2, COL15A1, RSPO3, PDCD4, CD63, NHP2, MT-ND5, ATP5MC1, HSPH1, NAP1L1, RABGGTB, MYH11, TLN1, TACC1, AFDN, PPIB, UQCRQ, MECP2, ADD1, MYO10, VAPA, CTSF, ERG, TMEM38B, RNF114, EGFL7, HNRNPH3, SRP72, C1orf21, FUNDC2, COL11A1, MT1X, FGF2, MGST2, XBP1, TCP1, ITM2A, TAF7, TXNL1, TMBIM4, EPC1, MTHFD2, CDKN1A, MAN1A1, CIAO2B, AP3S1, VIT, DSTN, TMEM70, CENPC, CD74, MXRA7, TCIM, OSR2, TSPAN3, ANXA6, ENAH, MYOC, ACTA2, TGFB1I1, HSPA8, THSD7A, MIDN, POLR2F, AKAP13, IER5, REV3L, GNL2, CSDE1, DIPK2B, CD164, PLTP, ATXN10, EIF3F, SEPTIN7, CAMTA1, PCBP2, HSBP1, UFD1, MSRB2, BDH2, TNFAIP3, BTG2, EIF3K, RABAC1, HNRNPD, CAVIN2, IGFBP6, SCPEP1, CHIC2, DUSP1, TGIF1, COL6A2, CSRP1, CPNE3, CCDC85B, PRP4K, DRAM1, OAS1, MYLK, MRFAP1, ANTXR1, PTMS, TBC1D15, LAMP1, RPL13, ZEB2, EFNB1, EMCN, ACKR3, SP100, CPED1, CTSB, PRMT1, EEF1D, FN1, CHD9, TSPYL2, CCL2, RPL41, CYBA, NDUFB10, PGRMC2, MRPL41, HAPLN3, ZRANB2, PXDC1, PDLIM3, GJA1, S100A11, GOLGA4, MEF2A, TMEM35B, BSG, NFIB, RPS14, YWHAB, MZT2B, ABLIM3, CD248, PTK2, NDUFB2, ARF4, CACYBP, EEA1, CSNK2A1, MMRN2, PCOLCE, NDUFA3, MAF1, EDF1, RPL8, TMOD3, XG, PDGFA, MT1M, CRIM1, CAMLG, AHCYL1, BUD31, PEA15, MSRB3, EIF1, TMEM50A, FAP, XRN1, TYMP, RBM8A, TPM2, UBR4, PLEKHH2, ATP1A1, NDUFS6, ABCA10, CYCS, SRP19, TMEM98, ZFAND6, SKI, ROCK2, PSMB1, NBEAL1, PRDX2, TNFRSF12A, MPHOSPH8, CAB39L, CRIP2, ABCA9, ANKLE2, HSPE1, SENP6, CCPG1, ERH, CNPY2, C1QTNF7, S100A6, FLT1, UBALD2, SEM1, TNRC6A, COX5B, VWF, RPL9, DNAJB9, SH3BP5, PPP1R12A, SRSF5, SUMO1, NEU1, CFL1, CTNNA1, KLF7, BNIP2, CDH5, CLIC4, SEC61B, CALM2, REEP3, UBE2B, PDE4B, ELOC, DDX18, HSPA9, SFRP1, S100A4, NME2, COL3A1, CORO1B, CREB5, METRNL, KCMF1, CREBRF, HILPDA, ADRM1, NDUFS4, CAMK2N1, DLC1, IRAK2, VDAC1, EEF1G, GIMAP7, UBB, EDN1, SGCE, CLIC1, YWHAZ, IGFBP7, FNBP4, KLF6, HIVEP2, FERMT2, ANGPTL2, PABPC4, QKI, TAGLN2, EEF1A1, RGS5, MIS18BP1, RPL39, SERPINB6, RPL13A, AKR1A1, RUNX1T1, PPDPF, PNP, BANF1, ANKRD37, PFKFB3, ANXA4, RAB18, SMC3, EIF3A, IRF2BP2, HYAL2, PLXDC1, PCDH1, POSTN, ITPKC, BTG3, METTL9, MMP1, ITM2C, ARF1, GOLIM4, RPL32, BPTF, IFI44, MACF1, CHD1, EPAS1, ATF4, NDUFB9, PSMD2, CD151, GABARAPL1, ZNF207, COL4A2, PDIA3, SERPINE2, LDHA, CFLAR, CYLD, RNASE1, PSMD1, BICC1, CSNK2B, BASP1, ECM1, SNRNP70, TOMM40, COL12A1, PTK7, TMEM87A, RPL10, OAF, ZYX, COXFA4, SELENOS, TSPAN7, UBA52, ETF1, ZDHHC9, SKP1, VWA1, PSMB6, FRG1, GLG1, ZNF593, MCL1, TFPI, PID1, MMP12, DDOST, PHB1, ABL2, FTL, SLC4A7, TFG, TRA2B, SSR3, N4BP2L2, ACTN1, SH3PXD2B, CD300LG, SPPL2A, ID3, CELF2, DAD1, RPL7, EPS8, HNRNPC, SCAND1, ANAPC16, ID1, COPA, RPL12, GNB1, PLD3, VKORC1, SOX4, NOTCH3, SMC5, DYNC1H1, TIMP3, TWIST1, PSMA7, MAML2, ACTB, PSME1, HSPG2, SEC24D, RSL24D1, FAU, HIPK3, CFAP97, ABCF1, HINT1, CDK4, SELENOH, ILF3, TIAL1, PLEC, MT-ND2, AAMP, SLC7A2, ZNF292, TWIST2, RPL19, TMEM147, LBH, TMEM45A, CFI, PDE4DIP, PGK1, RAB1A, MAP3K4, SDC2, PLK2, IER2, RPL4, NFIC, CDV3, RPS11, MTPN, MXRA5, EIF2S3, TM4SF1, GNAS, SYNPO2, RELB, EFEMP1, C3, HLA-DRA, TMED3, ATP5F1C, GLT8D2, ITGA5, TPPP3, ADIRF, ATP2B1, HTRA1, RPL17, PHC2, TPBG, CCDC80, TMSB10, LHFPL6, PLVAP, CBX3, STEAP1, LAP3, ANGPT2, PRDX5, ARPC5L, PMEPA1, CCT4, RHOBTB3, RPS19, FLNB, DPYSL2, RPS23, SNRPD2, IFITM1, CTSA, DDX5, BORCS7, GABARAPL2, PTPRG, ATP5MG, DUSP6, SESTD1, NDUFC1, ARHGAP29, POMP, ADM, PLAUR, PAK2, CD59, YY1, INTS6, AHCTF1, NDUFA11, PEBP1, ISLR, SRSF9, RPL7A, SERPING1, PPL, ADAMTS4, PPP2CA, MAPK6, CD9, TBL1XR1, FNBP1L, BLOC1S6, TMEM176A, DPYSL3, COX6A1, ABLIM1, CXCL8, NRP1, CTSD, ITPRID2, HMOX1, PRELP, PEPD, GJA4, TMX4, EIF2S2, SELENOW, CYC1, NNMT, RCAN2, ITGB1, HNRNPU, CFDP1, DUT, PUF60, ARLN, MYL12A, FIS1, MDH1, PSMB2, PPP1R15A, FAM114A1, TCEA1, NDUFAB1, SPTBN1, LUC7L3, TINAGL1, YIF1A, RAB9A, PPP1R10, SRSF6, RWDD1, MYO1C, UQCR10, RPL22, RAB34, TNFAIP6, ERLEC1, GSTM3, DYNC1LI2, ANXA2, OAT, GPX4, RIPK2, LAMTOR4, PGF, TIMP2, LY6E, ZFP36, TTC3, NARS1, H3-3B, RSF1, UAP1, JAG1, H2AJ, FMO2, GPRC5A, NDUFAF2, MT1A, DYNLRB1, BCL7C, ADAMTS12, GOLM1, USP53, STOM, EMILIN1, ITSN2, CAV2, RAP1B, RPS16, NPM1, CDC42EP3, PRDX6, STAT2, HSPA5, WASF2, COBLL1, XRCC5, MAP1B, HEG1, CFAP36, BST2, NDFIP1, COPE, TXNDC17, RGCC, PTEN, FBLN2, LARS1, RPL36A, ATP5IF1, FBN1, HLA-B, CAP1, MPC2, RER1, PSMB3, FILIP1L, HNRNPK, NFIA, GNG12, MDK, SOX18, SDCBP, TXNRD1, RAB13, NAA38, GBP1, EHD4, NCK1, PFDN5, SMIM14, FOSL1, NRP2, FOXO3, PLSCR4, SLC2A3, FOXC1, ADAMTS1, FBL, RPL21, ODC1, EHD2, LIMS1, MT-CYB, KLF13, HEBP2, UBE2H, RPS28, MMP3, NUCKS1, CEBPD, TNFRSF14, SNRPB, C1S, RPL3, ABHD5, PDAP1, THRAP3, JMJD6, PSMC3, ERRFI1, MGAT1, OST4, EGR1, KCNE4, KDSR, NOP53, BDP1, HES4, SPART, NDUFB1, RPS13, RPL18A, POLR2H, BAZ1A, WDR83OS, UQCRB, TOMM5, PDGFRA, PIK3R3, DDX46, ARL6IP5, SRRM2, SNRPG, PCNP, LAMP2, PNN, HLA-DPA1, TRMT112, HSPB6, EEF1B2, RNASEH2C, ITGAV, PPP2R1A, EIF3I, TPR, ZNF22, TMEM219, GSTP1, PTGIS, CREB3L2, CFD, RPL31, LMOD1, CALCOCO2, TRAPPC5, SASH1, CCT6A, CITED2, TNFSF10, THBS1, APLP2, COX7C, ARID5B, B2M, ITGA1, DEPP1, HIF1A, DNAJC2, PRNP, CTDNEP1, DDIT3, RPSA, F10, LOX, TMEM43, CHCHD10, MT-ATP6, FXYD5, RAD23A, CREG1, GRAMD1A, SETBP1, LRRC17, GMFG, RASIP1, SQSTM1, IFITM2, IFNGR1, MANF, YTHDF2, ITGB1BP1, COMMD6, GHITM, FAM50A, TSC22D1, EMP3, SEC61A1, SELP, FAM133B, TNFRSF1A, CHORDC1, PJA2, GDF10, FAM107B, ATP5MC2, FOXN3, GASK1B, LMO3, HNRNPA2B1, SRSF2, TMEM205, TSPAN13, RAI14, GFOD1, CST3, NCOR1, TIMM17A, FNIP1, ANXA5, PLPP1, OGT, WEE1, GADD45G, PER1, DDX39A, IGFBP5, HADHA, C11orf96, SWAP70, RPL29, ADD3, PITPNB, MAFG, ANGPTL1, KPNB1, FKBP10, GIMAP1, CCDC71L, ASPH, HNRNPDL, UBE2S, BOD1L1, PNPLA8, RHEB, GDI2, PICALM, CRIP1, SUGT1, NAA20, LSM8, BCAM, CCDC107, CYGB, BZW1, KAZN, SNRPB2, PODN, NDUFB11, KLF3, CCT2, PRRX2, SYPL1, ADAR, EFCAB14, CALU, PLPP3, ARHGAP10, PSMC5, REX1BD, AQP1, PSMD7, FNDC3A, BCLAF1, MGLL, EIF3E, SMCHD1, OMD, SET, BCL6, BAG1, RPL27, ARPC5, RBM25, MBD2, CTSK, VCAN, CXCL1, JAK1, MAFB, HNRNPA0, EIF3H, JUNB, UGCG, BAZ2B, AEBP1, SLIT3, PLA2G2A, TNPO1, SETD5, HNRNPR, TAF1D, GEM, PLAAT4, UBE2D1, U2SURP, TPI1, CHRDL1, RAB14, ATP5ME, SLC25A5, RPS19BP1, MT-ND1, PPP2CB, MGST1, SNRPE, DEK, CNOT2, MEDAG, SERBP1, CD276, RARRES2, LUZP1, MEIS2, ETNK1, BTF3L4, ATRX, DST, TMED2, RPL7L1, MAGOH, STIP1, C11orf58, COX8A, BGN, MORC3, PROS1, FLNA, PSAP, EFEMP2, CDKN1C, MAPK1IP1L, TPM3, LMO2, NENF, RAB21, ATP6V0B, MRPL27, ECH1, MYL12B, AKR1C3, CD320, SPARCL1, GINM1, DOCK9, SDC1, DAAM1, NDRG2, FBXO32, TRIM47, RPS4X, STOML2, HSPD1, C1R, CWF19L2, MAP3K20, ATP5F1E, TMED5, RPL27A, ABCA6, TXNIP, DNAJB4, HDGF, KHDRBS3, MMADHC, PLIN2, DDAH2, UQCR11, LPL, LGALS1, NFKBIA, H4C3, H1-10, TRIM28, SELENOF, UPP1, ATP6V1G1, JDP2, PPP1CC, YWHAH, RPS9, HADHB, WNK1, TNS1, ZFC3H1, S100A10, AURKAIP1, C19orf53, FCGRT, PLAGL1, POLR1F, MRTFB, MBNL1, NAV2, MRPL20, PHF3, PREX2, EVA1B, LAMA2, TNXB, LARP6, FEZ2, LDB2, COX7A1, HMGN2, RRAGA, CDC42EP5, RPS29, PNRC2, RBPJ, LDHB, RPS27A, APP, ANGPTL4, TMA7, LMNA, SMARCA5, SF3B2, MICOS13, LOXL1, PSMB7, TCEAL4, WTAP, TMT1A, PITPNC1, VAMP2, REL, SEC63, CALM3, ARID4B, PSMD3, DCN, HNRNPA1, PDGFRL, GARRE1, ANKRD10, RAB5C, CNBP, EIF3B, TMEM109, TAC1, PSMB4, CHD2, SLC5A3, ST13, CXCL12, PODXL, FGFR1OP2, RNASEK, NDRG1, STAT1, KIF5B, RTF1, PTP4A3, H2AZ1, BCAP31, SRP14, PTGES3, ADGRF5, TSPAN4, ACTG1, KRT10, PSMD14, RPL38, SAR1A, HSPA6, PAIP2, YBX1, MSI2, VGLL4, TAP1, PPFIBP1, HBP1, SDF4, RPL30, BRI3, CUTA, P4HB, ATF3, NOP58, STC1, GTPBP4, RGS16, EIF4H, AKR1C1, SPATS2L, PSME2, UBC, GUK1, ABCA8, DNAJA1, NUDC, PSMA4, DYNLT1, SRI, MICOS10, MRPL33, CEBPZ, CERCAM, ETS2, SF3B1, HSP90AB1, HM13, DNAJC3, SEC61G, SEC31A, RNPS1, UGDH, HSPA1A, MAF, TMEM258, RAC1, ZFAND5, SERTAD1, APOE, SLC40A1, C12orf57, GPX3, GNB2, NFKBIB, PALMD, MFAP4, TGFBR3, PFDN2, STMN1, VPS13C, DNTTIP2, EGFL6, RFC1, HEXB, CCDC50, UBE2I, PLCG2, B4GALT1, ADH5, IGFBP3, HIGD2A, IK, C2CD4B, AKR1B1, PDCD6, PSMD11, SNX9, THRA, CD99, CD47, SRRM1, ACADVL, CAT, CSTB, IFNAR1, FAM13A, MAT2A, PSMB5, ABI3BP, COX17, COL1A1, DNAJC8, EDNRB, TGFBR2, COLEC12, FRMD4A, NKTR, SH3BGRL, RBX1, ANXA11, NR1D2, PXDN, ILK, OSER1, NDUFC2, ATP6V0C, FXR1, NPDC1, TMSB4X, NDUFA5, SAT2, S1PR1, DYNLT3, ADAMTS9, MCRIP1, DDX24, YWHAQ, MFAP5, PLIN3, RALBP1, APOL6, RHOC, TRIO, GSN, ANAPC11, CD81, SEC14L1, RPL15, ARL4A, NOSTRIN, EPSTI1, WDR45, NDUFV2, VCAM1, RPL24, RPL10A, ATP5F1B
